Paper: PMC6277643
Source: Rummagene, which extracts columns of genes from supplementary tables. Genes are given as human symbols even where the study used another organism, and not in the table's order.

Column: jcav09p4463.nxml--Upregulated_miRNAs
Caption: these interactions, the top 15 hub nodes with higher node degrees were selected (Table **6**)  Top 15 hub genes identified in the PPI networkGene symbolVEGFANOTCH1BCL2FOSHDAC3PPP3CASIRT1SP1CFTRKDRMYBACTR1APRKCAVAMP2DICER1
Genes (15): APP, ATG7, BCL2, CCND1, CLTC, CUL3, ESR1, ITCH, KAT2B, NEDD4L, PHLPP2, RB1, RBBP7, SMAD4, UBE2B

Column: jcav09p4463.nxml--Unnamed_3
Genes (15): ACTR1A, BCL2, CFTR, DICER1, FOS, HDAC3, KDR, MYB, NOTCH1, PPP3CA, PRKCA, SIRT1, SP1, VAMP2, VEGFA
